Gene lists read by software from the paper's tables and supplementary files (Rummagene). Names were converted to human gene symbols, whatever the organism studied; row order is not kept.

Genes (12): HOXB1, RARB, HSD17B1, ETS1, RARA, CD38, FOXA1, TNIP1, CRABP2, FGF21, ZNF35, ADH1C
Column: 42003_2020_1644_MOESM4_ESM.xlsx-Fig_6-Unnamed_0
Caption: a Purification of GST-tagged ALDH**1**  Supplementary Data 1

Genes (6): RARB, FGF21, CRABP2, FOXA1, TNIP1, ADH1C
Column: 42003_2020_1644_MOESM4_ESM.xlsx-Supplementary_Fig_9-Unnamed_0
Caption: a Purification of GST-tagged ALDH**1**  Supplementary Data 1

Paper: PMC7835222
